Source: Rummagene, which extracts columns of genes from supplementary tables. Genes are given as human symbols even where the study used another organism, and not in the table's order.

Genes (10): CD274 CYB5R3 MRE11 P4HB PLAC8 RPL10 RPL26 RPN1 SLC7A11 UFC1
Column: cells-12-02543.nxml--UFMylation_Substrate
Caption: of UFM1 have been discovered and the impact of UFMylation on their functions elucidated (**Table 1**)  A summary of verified UFMylation substratesUfBP1UFC1ASC1p53RPN1CYB5R3RPL26MRE11Histone H4ERαRPL10SLC7A1114-3-3εPLAC8PD-L1P4HB

Paper: PMC10648299
